Paper: PMC6937981 (part 1 of 2)
Source: Rummagene, which extracts columns of genes from supplementary tables. Genes are given as human symbols even where the study used another organism, and not in the table's order.

Column: 13195_2019_558_MOESM1_ESM.xlsx-Magenta-allLLIDs
Caption: co-expressed module eigengenes—ME—to three traits, sex, age, and APOE genotype (Additional file 6: Figure S**1**)  Additional file 1: Table S1. ME membership
Genes (168): NFATC2IP, PUM2, TMTC3, EXD2, PPP1R15B, CHRNA5, UBAP2L, TSC22D3, TMEM45A, HSPA6, HGSNAT, CCDC170, ZNF410, SFMBT1, GABPB1, HSP90AA1, FAM13B, COQ9, SCRN2, AMD1, TCEAL9, CPNE6, SPR, CHID1, PPP1CC, POLR3D, TMEM143, PDIA6, ZNF32, ZNF843, PCDHGB1, SNX3, SLC25A51, JMJD6, KHDC4, NUDT18, TMEM184C, C2orf42, SNRNP200, RSBN1, OPN4, RFT1, ZFP2, CLDN34, METTL21A, COL8A1, KBTBD2, NOX5, SCART1, HSPA4, NAA50, ZBTB38, CHORDC1, PPIL2, BOD1L1, PER3, ZNF680, SUGP1, HECA, ZHX1, EPHB2, CCT4, AK8, UHMK1, MSL1, ASL, NECTIN3, MGARP, P4HA2, CHLSN, RCC2, PSG1, WDR88, SYMPK, FBXO45, ZNF317, ZNF280C, FKBP14, RNF31, RIPK2, ARL5B, MTRF1L, YTHDF3, TMCC1, PMS1, HSD17B7, UMODL1, PLEKHA3, TARS1, NPAS4, DNAJA1, MGMT, CFAP91, SNRNP48, CCT3, DEDD2, FUNDC2, PURA, DYRK3, PABIR3, FKBP4, DBNL, XRCC2, SLX4, RPRD1A, INHBA, TOP1, ZNF76, TSC2, TCP1, HSPD1, RAB36, CCDC89, PAG1, CCDC71, SSC4D, LRRC17, HERPUD1, PAQR7, SMARCD1, CCDC117, RWDD1, SOAT1, SP140, CLIC2, YY1, MEI1, BAG2, ZNF124, FAM199X, DNAJB6, AADAT, SDF2L1, AFF4, LDB1, MFAP3, NHEJ1, IFT54, SLC38A2, ZFP64, TMPO, MBNL1, HNRNPLL, PCNP, CCDC22, HAUS7, UBE2D4, BCCIP, CCPG1, P4HA1, CHIC2, PEX5, PCBP3, USP17L2, ZNF839, ZNF263, CES2, DNAJB1, PNRC2, ZBTB2, TRAPPC9, PCED1B, SLC24A1, XPO1, XRCC1, RNF149, H4C2, WDR31

Column: 13195_2019_558_MOESM1_ESM.xlsx-Brown-allLLIDs
Caption: co-expressed module eigengenes—ME—to three traits, sex, age, and APOE genotype (Additional file 6: Figure S**1**)  Additional file 1: Table S1. ME membership
Genes (1723): PDE1C, ZFP69B, HAUS4, ZNF350, CDC42BPA, PRR11, ZNF728, LRRC2, RNF220, HNRNPF, C2CD2L, LZTS2, ZGRF1, ABCC9, DRC2, GMCL2, TMEM132E, IQCK, TYMS, PKP4, KCNT2, RNF125, TRPV2, CREB1, PROX1, PRRT2, ADAM11, CAPN3, SLAIN1, PTAR1, NHSL2, CA14, SYCE1, MYO3B, AZGP1, PTMA, PCSK6, WNT1, DMBT1, CA7, PLOD3, ADRA2B, SH3TC2, TRPT1, HDHD5, ACTC1, TBC1D15, IFIT3, PRRG3, FAS, FLG, CNOT6, CDH3, DEPTOR, FKBP7, NKX6-2, KDM6A, ELOVL5, SMOC1, GPRC5B, SIAH3, GNPTG, FANCL, LRP6, CHRNA2, GTF2IRD2B, TUT1, B3GAT2, MLLT3, FA2H, SH2D5, FBH1, ITGA6, PCDHA1, ACVR2B, PPP1R14A, VSTM2A, NEDD1, PADI2, UQCC5, TST, PCDHB5, ITGB1, PLD1, MAP4K4, CYP7B1, BOK, RFFL, PLIN3, SOX10, C4orf36, HTR4, NOL6, CDK20, RNASEH2A, IKZF2, RNF215, SGMS2, HINFP, TRIM59, FARS2, NRG4, NIPAL4, STAG2, ANO4, CREB3L2, PTP4A2, ZNF107, PNPLA3, SPHK1, DIPK1C, CHD4, ZSCAN21, PIR, GCC1, MSH6, ACER3, PLAAT1, GSN, ACOT4, RNF130, TBC1D8, CPEB2, PTGR2, TPP1, ANKRD16, SLC6A11, ETFDH, KRCC1, ZNRF2, SOX11, MICALL1, PRELID3B, MYBL1, BTBD9, RAP1GAP, STX3, CDH9, NHLH2, EMC10, FILIP1L, MYLIP, AGMO, SLC71A2, FXYD7, MTSS1, PFN1, ERBIN, SLCO1A2, SSPN, AOX1, ABHD17B, GIPR, SLC9A1, SOWAHA, PDE4B, IFI44L, TTC27, STARD13, GALNT16, KIAA2013, P2RX6, ZNF225, DYNC1LI2, TMEM185B, M1AP, SRSF6, RAB7B, TMTC2, AMOTL2, KCTD3, CAPN13, CREB3L4, SEMA6A, HUNK, RAPGEFL1, UPP2, RPL17, BROX, SH3GL3, HAP1, FANCB, FZD5, MCM7, CYP4X1, STXBP3, LDB3, CNPPD1, ANKRD65, MAGT1, CHST15, PKD1L2, ROR1, AAMDC, MEGF10, EPB41L4B, HHAT, MESD, LIN28B, KAT6A, ST6GALNAC5, BACE2, ATXN1L, GSDME, SNX1, FAIM, PHGDH, NQO2, ANKS1B, MXI1, DRAXIN, LOC102724200, KDR, DBF4, SVEP1, FCF1, PDGFA, CLMN, DAB1, TRIM24, CHUK, PARP8, MEX3C, IGHMBP2, ABCG1, THAP9, SHROOM1, ADGRE5, TIMP2, PAIP2B, ABL1, SPDEF, SSNA1, ST3GAL4, CNTN2, C1orf122, ZNHIT6, CARNS1, GJC2, RNF112, GAMT, LACC1, RUNX1T1, CTPS2, PHF19, RTKN, TMEM38B, MOSPD2, ZBTB49, COPZ2, MYOM2, TBX19, SLC35F3, SGCB, C21orf91, PKD2L1, SMPD1, GRB14, HIPK2, FBL, ACSS2, MINDY1, TMTC4, RNF43, AARS2, ARL9, LAMP2, ADRA1D, KDM3A, NCF1, EPN2, OR2AG2, SEZ6, OLIG1, EFCAB14, DENND5A, FOXN2, SPARC, LRRK2, GRIP2, HEMK2, MED12L, STK32C, PLEKHG3, RIN1, CTBS, SH3GLB1, GRIN3A, NRSN2, PDK4, CADM4, ECH1, CYP4F3, SCN5A, CNTNAP5, SLF2, TIAL1, LRCH2, SLC43A2, CPNE7, ZNF354C, ERMP1, RAB24, PPIL6, ELMO1, FCGR2B, KIAA0825, EXOSC8, NTSR1, B3GNT4, FGF1, USP47, ZNF324B, RPL21, DOCK1, KCNJ2, PRKCG, MRC2, AFAP1, CFAP221, PPP6R3, MLH1, CAST, VCF1, CPNE2, SCD, HHIP, SLC29A1, HEY2, ABCA8, MMACHC, BCAS1, ZC3H10, TTPA, CHRD, TRAK2, LINGO2, APBB2, DLG1, ADAMTS4, FBXO16, ZC3H6, SAP30BP, SHFL, CPNE5, BMP2, ETFRF1, TRIM71, ZNF776, SLC48A1, EDA, VIT, ADAMTS6, ZNF850, VWA1, UNC13B, PPP2R3A, CDCA7L, HOOK1, ITGA3, AFMID, CDK6, RFPL2, ZNF697, TMEM273, RNF114, METTL23, GALNT18, RASSF2, CDH20, PTCHD4, NFYA, VRK2, ZCCHC24, PITPNM3, MAN2A1, ZNF488, SYT17, MMP16, FSHR, NEUROD1, MND1, PTK2B, VAMP3, FAM78B, CAVIN1, CGREF1, ABLIM2, LIAT1, PPP1R1C, FBXO27, ERAP1, AGBL4, POC1B, MTHFD1L, TP53INP2, OMA1, NPY, EFNA1, DMRT2, GLTP, YBEY, CAT, MTMR12, SPATA31H1, KIF14, FBXO10, MYT1L, RELL2, FLNB, ZNF738, NXT2, SYNDIG1, SLC6A7, PACC1, PLXDC2, RASGRP2, BAZ1B, IGF2R, EFHD1, LRRC57, STK25, SLC44A1, MRPL19, ADGRL2, NMB, INPP1, RBM24, PRTFDC1, RIMS2, DARS2, PTGS1, SH3D19, RAB3IP, TMEM140, KCNB2, ZNF804A, BUB1B, DYNC1I2, CHST3, NKAIN2, SLC45A3, POLDIP3, CP, PABPC4, RER1, ADRB1, FOXO1, CNGB3, AKAP19, DPF2, CYP27A1, KAT2B, LRFN5, URI1, PAQR8, PIGV, CD9, ZBTB3, CRELD2, FAM107B, PCM1, SFRP1, STOM, MOBP, RASL11A, CACNA1G, SOWAHC, BTC, SIRT1, TXK, SHISAL1, NPC2, UNC5C, KCNH1, SRBD1, ARHGAP32, AK3, SLC44A5, ARHGAP28, TCFL5, CRTC3, GSTM4, FOXJ2, ATP10B, TMEM168, ABCC4, GLDN, PAX3, RNASE1, STRADB, SLC9B1, ATF7, MAP3K11, MCMBP, ZNF620, TMEM125, TASOR, HECTD4, USP54, POGK, GLB1L, TGFB3, RNF152, FLNC, ZNF248, SLC51B, NPM2, ERI1, C17orf107, ATP6V0E1, CTNNA3, MYH7, KCTD18, GRM3, RPGRIP1L, SIRT2, BBX, KLHL32, KIAA1958, QDPR, IFIT2, DIXDC1, SSH2, MMAB, PRC1, SNN, PDCD1LG2, PDE2A, LHPP, FOSB, CPAMD8, RALY, AKR7A2, TMCC3, RALGAPA1, NUP54, RSPH1, CCP110, SETD9, ANKEF1, TCF12, SLC9A5, ELOVL1, SLC5A11, DEPDC1B, RMI2, PAPOLA, RFWD3, PSEN1, FLRT2, SLC22A15, PHF3, RBM7, THEM5, ZBTB34, RASGRP3, PXK, GHDC, AMER2, PACSIN3, TMEM229A, AMPD2, RCAN3, SNX19, HTR1A, SHB, SOS2, CHTOP, MTMR14, ST18, STYX, XRN2, AKAP8, GPR149, ZNF708, GRK4, OSBPL11, PDE4C, BRCA1, CELF1, RIC1, CCDC163, RAB28, FRK, REST, GBP3, ENDOV, NENF, HSD17B10, ICA1L, LITAF, WIPF1, HNF4G, PRR18, BCDIN3D, SIRT3, TRIM16, GTF2F1, DNAAF11, C11orf24, PRMT8, HTRA1, HDAC3, NUP107, ZNF160, UTP20, CCNF, INSYN2B, DIAPH1, HCN4, LRRTM4, MAPT, KCNMB4, NDST3, MEGF9, RHOA, GNG13, NKAIN1, XKR7, GPR150, RFC1, UBN1, PLAG1, MAPK13, VCL, ZNF3, EIF4E1B, GALE, CLTCL1, MCM5, PLPP4, CCDC158, ADRA1B, BCHE, RPS15, BCKDHB, RRBP1, PNCK, GSAP, CEMIP, RCBTB1, AFG1L, SPDL1, CRY1, SH2D1B, TSPAN31, MIEN1, CHIT1, MYO1B, TULP2, TMEM165, CDKN2C, FAM13A, APOD, DPYS, HK2, HS3ST5, TRABD2A, TMEM74B, TTC6, ST6GALNAC3, CFAP61, ENTPD5, CD82, PPFIA4, MLEC, SYNE3, ZNF652, TMEM139, FBXO32, IGSF1, PVR, ZNF28, SPRTN, TMEM63B, DNASE1L1, SLC35D1, KIF13B, PKNOX2, ZDBF2, CMTM5, PLIN2, H2BC21, ADGRB3, JAKMIP1, LRRC8D, CTSA, PYGO1, SARS2, MOCS1, ACSL1, OTOS, HARBI1, TMEM179B, QPCTL, EML5, ARHGEF2, CIP2A, MIGA2, KIF4A, CPPED1, SNX9, LAMP1, KALRN, TBC1D30, ALCAM, GPSM2, CPQ, MAP3K21, ACRV1, F7, PSEN2, RCCD1, MYRF, SLC8A2, ZNF157, PNRC1, KANK1, TMEM67, TMEM187, CLN5, HACD1, CILK1, ZNF813, POC5, LIN37, PBX3, CACNA1B, ORMDL2, TSPAN8, CYP2E1, ANXA5, SLC26A4, CCDC167, CCDC74A, CCNB3, PPM1B, GLIPR1L2, ZCCHC18, ROS1, KCNIP2, SERTAD2, PNMA3, ERBB3, GYG2, LAYN, AIF1L, HPN, MEIS3, GPR83, ATP11A, IST1, NEK10, SORCS1, CDPF1, LRSAM1, SLC25A53, EGLN3, PTPDC1, TGFBR3L, CIT, RASSF5, CRABP2, UXT, TTYH2, IKZF5, FNTA, CD55, ZNF606, SAMD11, ZBED3, GXYLT2, ANAPC16, CCDC178, KIRREL3, TNNC2, MED13, CLDND1, METTL8, PDGFRL, RSAD1, SALL1, APH1B, TLN1, SFT2D2, CD44, PPP2R5A, EGR3, AJAP1, ZBTB20, ACP5, IRAK2, MBNL3, CUL7, SMC3, MAPRE1, MFAP3L, PRRG1, SPATA7, COL4A6, IP6K3, CPT1C, RRP12, WWOX, CFTR, SS18, PHTF1, FAM13C, TACR3, CTSV, EPHA7, MAL, DPP4, ARHGEF28, CSRP1, RYR2, TLL1, ANKRD63, ENOX2, SH3BGR, NRG3, DBNDD2, CHRM5, NSMCE4A, SMAD7, SLC30A3, PRRC1, MEIS1, PSPH, H2AJ, PAQR4, OLFML2A, ADAM10, KIF12, PLPPR3, PYDC1, MLYCD, AAAS, TPR, CYB561, SLC25A20, PLIN1, MYADML2, PAH, PRORP, MAG, KIF2A, ANKRD55, RFTN2, CSRP2, CYP2J2, TANC1, KLHL5, DCT, PMP22, NINJ2, DNAH5, SLC31A2, CNP, PBRM1, CORO1C, NXPE3, RAPGEF4, TRPC3, OVOL2, RFTN1, SYPL1, FAM241B, SERPINB6, SLC1A4, CYP46A1, CACNA2D3, DCXR, SPTLC3, TCP11L2, TMEM53, SERTAD3, SPATA31C1, SLC50A1, TMEM144, CRADD, PLXDC1, UGT8, MLIP, DOCK9, CHAF1B, STAMBP, CELF5, EPHA8, OTOF, PABPC1, MYOT, SELENOP, KTN1, GPR55, RFX8, SPP1, ARRDC3, KLRC3, LPAR1, TRIO, ZNF430, LIMS1, GJB1, TARS3, RO60, PGGT1B, RHOG, ARAP2, SLF1, DAPK1, SYNGR2, RUBCNL, METTL16, RTL10, NET1, FRYL, C11orf42, PPFIBP2, KRIT1, TMEM98, TOX2, ZHX2, SUN2, TRAF5, CUX2, VEPH1, LBR, SPRY1, FAXDC2, DERA, RHBDL1, LRRC39, DOC2A, SREBF2, PLEKHB1, ICAM5, TMEM235, SERF2, UNC119, ATP7A, VPS35L, DNM2, SYN3, PIK3C2B, VWDE, PIRT, HERC5, HAPLN2, TENT4A, DIP2C, CIMIP5, S100B, SLC35B3, ZNF536, PICALM, HDGF, CHN2, ZNF599, QKI, DEPDC7, ZNF730, JAM3, SFRP2, STX17, BIRC3, SNTG1, PRR5L, LOC102723996, TINAG, EVI2A, SERINC5, KCTD7, SEMA4C, COG1, DHCR7, ARHGEF37, GRM7, KLF5, HIBCH, USP37, PCDH9, TMEM59L, ZNF382, PLAAT3, DNAJB2, EEPD1, ADSS1, NAALADL2, TALDO1, ANKRD40, FRMD4B, FAM241A, SIPA1L1, WNK1, SLCO3A1, GTF3C1, CACNA1C, SHISA4, GPR62, ENPP6, CAPN5, KIAA0319, RNF141, KCNMB2, USP31, HEATR5A, PRKX, N4BP1, PRMT2, DCLK2, RYBP, TP53INP1, FAM149B1, KCNAB3, ZEB2, CPOX, NKD1, CIPC, ZNF24, REEP3, GALNT6, FAM3A, TDRD3, TGFA, SYNE1, TBC1D32, ZNF644, SEPSECS, PRRX1, WDFY3, G6PC3, ITGA4, LRRC43, POPDC1, B3GNT9, NOC3L, SP4, WNT10B, TECPR1, TSPAN15, TADA2B, PEDS1, NOP16, CDC14C, UNC79, KHDC1, SNX6, GLP2R, TNC, TESPA1, RGS10, LYAR, CLCC1, MTFR1, GRIK1, SLC39A1, WIF1, ERCC4, INCENP, FAM53B, ATAD2, GM2A, INSR, CA8, TJP2, SPTLC2, CDH19, SLC12A2, SHROOM4, LNX2, POLK, MMS22L, TOB2, ANXA9, ZNF678, TXNIP, GLT8D2, CELF6, FOLH1, SLC9A9, AQP1, IL34, GLMP, SLC25A13, SLC10A7, SHISA2, MAP3K2, PLP1, HEBP1, COQ2, CLDN11, CDC42EP2, ABHD5, SLC6A9, GDPGP1, PLPP2, RFXANK, GRIA2, FSCN1, KMO, THADA, CYB561D2, MSL2, ARRDC4, CDC42EP1, WASHC4, GYS2, PRKCQ, ELFN1, NTNG1, PREX1, PDE6D, GGT7, TPPP3, SGK2, CDH1, PDS5A, KLK6, CDH18, COL9A3, RNF13, FAM222A, ZNF521, FBXO44, LRRC1, P2RX5, TBC1D12, IPO13, RTP4, PTPRG, C1orf198, TFEB, MVK, ZDHHC20, DOCK4, COL5A2, LAMP5, ARPP21, MYLK, PIGU, SOCS4, ZNF831, CNTNAP4, ZSWIM6, HOMER2, USP6, LTBP1, NR3C2, EPHA6, ATPSCKMT, ANLN, FAT4, LPCAT2, GPR141, ERLIN2, PEX26, KCNG3, MITF, TOR1AIP1, ZNF572, TBC1D8B, NMT2, ZFP90, SEMA5A, PGBD1, ANXA11, DPH1, GAS1, CFL2, PCDH1, NCMAP, ROR2, ZNF704, UFD1, NPC1, ASCC1, C14orf132, NCAPD2, PKP3, SRGAP2C, SEMA4F, SETMAR, CRYAB, ETAA1, CBR1, CCDC122, CPS1, HRH2, C4orf50, MITD1, RBPJ, OSBPL9, SYT5, PCTP, VEGFC, DFFA, DNAJC9, MAMDC2, PGM3, TRPM6, RDX, CDC6, RASAL1, TWSG1, CHD5, PDZRN3, RLBP1, CDK19, BKGD, OPN5, BBIP1, ARHGAP26, IQGAP3, STMP1, NUDT14, TMC6, PCOLCE2, A1CF, TCEANC2, NEK7, RAB8A, CDON, ZNF264, YBX1, SERPINB1, ADARB2, POLD2, GABPA, WDR45B, CCDC152, LIPA, GALK1, MORN3, ADAMTS18, GRIA1, NUDT1, VAV3, NCAM1, NGFR, CCSER1, CDH12, HBEGF, HTR1D, ME3, FMO4, ATF4, GEMIN4, ALPK1, CFAP57, ZBBX, FRMPD2, LIFR, MTCL1, RAD51AP2, CYTH1, S1PR5, BICC1, SCD5, C22orf23, GPR37, CACNB2, GRHL1, KDM4A, BHLHE41, LCN15, IFT74, CYTIP, TENM2, PPM1D, GAB2, ZNF624, CERS2, TRAM1, ZNF664, FBXO15, ATG4C, BRINP2, OGFRL1, PIGM, KLHL35, BCOR, GALNT15, FAM163A, PTGES, RGS6, MARCKSL1, ARRDC2, UBXN4, STAP2, MYO16, OTUD7B, RAP1B, MBTPS1, HMGXB4, UACA, ZNF98, TMOD3, PCDHA6, TMEM151A, SPSB1, ITGB8, DOCK5, H2BC5, AGTPBP1, ENAH, ZDHHC9, OR7C1, YTHDC2, KIF19, GRIN1, MOB3B, KLLN, SOCS6, FERMT2, GYPB, FBXO30, HSPA2, CYP2U1, MBOAT2, COL4A5, PMF1, SLC7A6OS, SEL1L3, LRFN2, ASPA, HES6, DPYD, UNC5B, ZNF619, FHIP1A, AGA, LGR5, DNAJC30, FRMD5, ANKRD35, SNRNP35, THEMIS2, RAB11FIP1, KHNYN, PHLPP1, MKRN3, POMGNT1, KIF17, P4HTM, ADIPOR2, SMAD3, MDM2, NR2E3, GINS3, CDC14B, HADHB, TRIB3, ZNF250, PHLDA3, CCDC121, LGALS3BP, GCLC, BTD, TRAFD1, CTNNA1, TRAPPC10, NCBP1, EFCC1, ZNF197, BTN3A1, RAI14, ZNF480, CCZ1, MTMR10, PDE4D, HTR6, PEX1, ATG13, KNCN, GLIPR2, KLF13, TMEM278, ILDR2, EDIL3, SEC11A, RTBDN, LRTM2, TIGD6, MVB12B, LAMC2, LTF, PDE11A, RASAL2, TNNT2, MUC12, COL26A1, STON1, INPP4B, SIDT1, RAB9A, NFE2L2, NAP1L4, R3HCC1, SLC35D2, RDH12, VAX1, ARK2C, MTURN, AP4S1, ACTL6A, CENPU, NR1H2, GRM1, RHOU, GPR173, ZC2HC1C, POLA1, ZNF677, ULK2, TMEM64, MYO1E, ZNF501, HTATIP2, TOM1L1, PCDH19, PCDH17, DNAAF19, PTGIS, LIPE, PABPC3, MCAM, HOGA1, LMNB1, OSBPL6, SULT1B1, ARHGAP19, RGPD8, TMEM255A, RIMBP2, SLC6A8, VCAN, SGK1, ST3GAL3, SCNM1, TCEANC, CEP126, CLCA4, ANKRD42, SRPX, MID1IP1, MRPS14, ALAD, PEX2, CHD7, CIAO2A, PTGDS, SMURF1, CLBA1, GHR, MED11, PNPLA5, NSD2, COL9A2, BMAL1, IGSF3, CNDP1, AKAP3, NRXN3, ACTN1, PI4K2B, ERMN, ASGR1, THBS2, URM1, USP43, TLCD5, KLRG1, ACTR3C, LRIG2, CSNK1G1, DMKN, CDC20, RBP1, LLGL1, OR7A5, SUMF1, MUSK, CNKSR3, APLNR, ZSCAN20, ELF1, PAK2, KCNJ9, RPS6KA1, DOHH, DUSP10, PIGT, INTS13, MBOAT1, IL7R, HNF4A, GPR61, CNGB1, SHC4, SLC30A6, GRIPAP1, BBS2, MIS12, KIF9, AQP3, GAREM1, PRAG1, HDAC11, CNTN5, PRR16, KANK4, ARHGAP5, EDEM2, MYO1D, DIPK2B, RBP7, SYNJ2, BACE1, MED14, CAV1, SLC35B2, IRF9, CA2, PRIM2, DOLPP1, ZNF616, AKNAD1, ONECUT2, JADE3, GNB4, EMC8, ANXA4, ENPP2, HSPB8, KIF20B, PAFAH2, SH3RF2, PIK3C2G, IFT88, FUT1, UEVLD, SLC27A6, SPAG9, AP3B2, HNRNPM, RALA, C19orf38, C18orf54, NOL4, KCNA4, MED1, PYGO2, ANGPTL4, ST3GAL6, SECISBP2L, NCOR2, PLCL1, APIP, TIPARP, SLC4A3, NECAB2, MAN1C1, MAP6D1, LLGL2, PIEZO2, BTBD8, ANGPT1, PABIR1, TMEM266, IGFBP5, ABHD2, PAWR, PRLHR, TF, CYP2R1, HFE, CLIC4, SWI5, USH1C, HHATL, STEAP1B, SMYD3, ZNF45, TPRN, CDR2L, KDF1, GALNTL6, CPM, NEO1, LRIG3, TLE4, ITGA2, LRRC10B, PLEKHG4B, DTD2, DCAF17, HYAL3, PPARGC1B, FSIP1, SH3BP4, FRS2, ERC2, CHSY3, ZNF561, MTA2, HIBADH, RRAS2, TGDS, CYGB, DIP2B, DYSF, ZFP92, GSTZ1, TENT5C, SHF, THBS4, CYP2B6, LPAR4, PCNX2, CD226, SLC30A10, EFS, VEZF1, ITGA9, CHADL, PRSS12, GPIHBP1, CREB5, RMC1, PELI1, PSAT1, SPATA13, PTPRR, HIP1, GTF2I, PTPRJ, VSX1, SNAP29, PNMA5, FAM177A1, GOLGA7, SIK2, LRATD2, RSPRY1, RASSF9, TMC7, SH3RF1, FAM229B, RASL12, PIP4K2A, ADORA1, TSPYL2, PLLP, WASHC5, WDR44, TEX29, SMIM12, SYT6, C15orf40, NTRK3, COL12A1, PTPRH, EDC4, SOX8, MBP, FMNL2, LAMB1, KDM5A, CNN2, CA4, SHLD2, FGFR2, SLC35F5, LRP2, CFAP52, TTLL7, PIGA, TNFRSF11A, NOS2, CENPQ, DLX5, SLC4A2, PLEKHD1, GNA13, IGSF11, COLGALT2, ADAMTS8, ZNF300, ZNF234, XPO6, PAK6, IVNS1ABP, SCN3A, KLF3, DDO, ARID2, MTUS1, TCEA2, CXCL14, SMARCC2, ARID4B, ZNF691, LETM1, AR, NDRG1, SMAD9, ZMYM1, EPHA10, MASP1, ACP7, CAMKK1, RAB40B, ARSI, MPPED2, LZIC, FBXW9, LIMCH1, HNMT, HAUS6, DUSP16, CYB5R2

Column: 13195_2019_558_MOESM1_ESM.xlsx-Greenyellow-allLLIDs
Caption: co-expressed module eigengenes—ME—to three traits, sex, age, and APOE genotype (Additional file 6: Figure S**1**)  Additional file 1: Table S1. ME membership
Genes (149): GADD45A, RPL37, XRCC4, BLTP3A, CORO2B, RPL23A, RGPD2, CRPPA, TBCEL, GTF3C6, PRDM10, ARHGAP12, ACBD5, RPS10, ANKRD12, LYPLAL1, RPAP2, HMGCL, NKAP, RPLP0, RHBDD1, AHRR, RNF138, LHFPL6, RPL10, BARD1, NAB1, SENP6, GOLM2, SLC36A1, HDDC2, RPL13A, VPS37A, SWT1, CALCRL, FAM228B, RPL29, FREM1, CDKL3, TMEM50A, NFYB, AK9, RPS27L, SMAD5, ZDHHC2, RPS13, MINDY2, RPS6, EEF1A1, RPL11, RPL34, SMARCA5, MED30, APLF, RPL18A, VKORC1, MANBA, STRN3, HIPK3, PRDM5, CDK8, RPS12, RPS29, H3-5, SCAF8, AMER1, RPS2, RPS11, DNAI4, RPLP2, PLAAT4, VRK1, DEK, ARL10, RPS19, IL5, HAT1, RPL38, SPAG16, FBXL4, RPS3A, CLNS1A, FAU, PCCA, RPL19, EXOG, B2M, RPS5, LRRN1, GSTP1, CSGALNACT2, RPS3, RPS27A, PDC, MORC3, SLC30A7, NOL10, LPXN, TMEM116, GPATCH4, RACK1, TMEM256, PTK2, RPL36, UBXN2A, RPS8, RPS25, RNF123, EXOC6B, GKAP1, TIMMDC1, H3-3B, RPL7A, RPL27A, RPL32, APH1A, RPS15A, GNRHR, MEMO1, HPS5, MAP3K20, CDYL, CCDC7, COG2, STX19, RPL13, RNASE4, RPL31, ARHGAP10, CATSPERE, FGGY, ECI2, EPB41L5, ZNF562, MSH3, STK39, POLI, RPL30, RPL37A, FER, RPS20, MAD2L2, GPR45, SETD3, RNASEH2B, ZNF398, CHAMP1, RPL35, CCT6B

Column: 13195_2019_558_MOESM1_ESM.xlsx-Yellow-allLLIDs
Caption: co-expressed module eigengenes—ME—to three traits, sex, age, and APOE genotype (Additional file 6: Figure S**1**)  Additional file 1: Table S1. ME membership
Genes (700): IQSEC2, MXD4, DNAAF2, KLF16, PDZD2, ANKRD34A, FAM171A2, POU6F1, ARHGEF17, DAGLA, KIF26B, ESRRA, DBNDD1, FSAF1, MFN1, RIPOR1, TPST2, UFL1, KLHL4, DYNC2I2, TENT2, SRF, RPRML, IQCE, FAR1, CCNT2, NCLN, TBCCD1, CBARP, KCNH3, SHANK3, CACTIN, GDPD5, MAFG, MNT, CHST12, FBXL18, CELF3, TBC1D10A, TBC1D4, PPM1F, PANX2, BEGAIN, SAMD14, FGD1, DVL1, TOX3, WNK2, BTAF1, CHMP1A, CASKIN1, RNF208, SCAND1, GNAI1, CRK, ATG14, WDR33, THOP1, EXTL1, UBE2I, RADIL, TSEN15, INPP5E, CDIN1, FBXO41, ABHD8, PLXNA2, ING1, WASF3, HNRNPDL, SLC25A6, CTBP1, TBC1D24, RINL, PWWP2B, ADGRB2, LZTS3, IQSEC1, DIPK1B, STRN4, REXO1, PPP1R16A, SRSF5, MRPL41, MLLT1, TP53I11, MAP3K5, RTN2, BMI1, CHST1, TLCD3B, GUK1, DGKG, ATP8A1, CMIP, SLC25A23, LRP3, UST, PRR36, CEP170B, CDK5R2, CIB2, TMEM240, MGAT3, GRK2, SNRNP40, COL23A1, MTMR2, DAB2IP, ADGRB1, PMVK, OSGEPL1, KBTBD3, FOXG1, DEAF1, APC2, ARRB1, SLC45A4, RHPN2, NEURL4, IRF2BPL, NR2F1, ZNF280D, BCLAF1, SMPD3, MON2, MRPS2, WFDC1, PPP1R37, VPS51, CCDC112, MTRR, CCDC85B, TPP2, MGAT5B, NYAP1, IRF2BP1, BRSK1, KLHL34, BEAN1, OPALIN, LRFN1, KIF21B, LYPLA2, ZNF451, STK11, PLPPR2, GLUL, TMEM221, TSPAN17, COA8, EVA1B, GDF7, COG5, PARD6A, UBE2S, ARHGEF10L, PPP1R16B, UBA6, SH3GL1, PIANP, ST6GALNAC4, RABL6, NCS1, OPRD1, ZNF574, LMTK3, NUBP2, FAM110A, THAP7, TBKBP1, FKBP8, TPGS1, STK35, CBX6, GPR161, ZNF460, DPF1, ELAPOR2, LASP1, MTFR1L, EML4, IGSF21, NHSL3, NEURL1, WDR24, C1GALT1, DBN1, GAS2L1, RC3H1, AGPAT4, ANKRD54, MAPKAP1, MPV17, ZNF503, CDKL4, EMILIN3, COMMD10, FAM89B, NAA60, JAG2, COG3, MEN1, C1QTNF4, ELFN2, NPDC1, ZNF224, PALM, ARHGAP39, VLDLR, BSG, UNC5A, LRFN3, C2CD4C, KCNH2, PCDHB3, TOR3A, ENDOG, INSYN1, FURIN, RAB5IF, RTN4RL2, KIF1A, CHST8, BICRAL, GPER1, USF2, AMOTL1, KCNG1, MARK4, FAAH, SFRP5, PLEKHA6, RNPS1, SECISBP2, ZBTB7A, UVRAG, LRRN2, CARM1, TYW5, CRTC1, NRARP, SLC66A2, CCDC124, HEATR6, MLST8, CSNK1D, HEATR3, GCA, FPGT, HCFC2, ST6GALNAC6, BAIAP2, TTC7B, ASPNAT, ZNF92, SNX30, CRLF1, ZNF18, BSN, ZFYVE28, TRAF3, AHDC1, FBXL19, ALKBH7, LRRC4, HSD17B4, LANCL1, HDGFL2, KCNQ2, FANK1, EMX1, MRPL4, DLX2, MFHAS1, NCAM2, ZFP14, CCDC85C, CACNA1I, PIK3R2, ANKRD13D, EIF4G1, ZC3H7B, CRNKL1, SIVA1, RXRA, CLCN7, TINCR, HNRNPU, HNRNPH1, DIPK2A, GPR153, JPH4, SLC35E4, FEM1A, KIAA1614, MCM9, YDJC, PRRC2B, EMC2, SLC29A4, KCNN1, LRFN4, KCNC3, IFT80, APBA1, WIZ, TNFAIP1, EXOC1, BIRC6, EML1, ZNF84, ANKRD10, GPATCH2L, TMEM250, ANAPC5, LYPD6, RAPGEF1, CAMSAP3, NRXN2, RASL10B, SFR1, RAB6C, BCR, CPTP, SH2B2, MRPS31, OTUD6B, ADCY9, SSBP3, MISP3, CAPN15, ANP32A, TNPO2, DOK4, ZNF415, CHPF, ARX, FBXO31, SNAI3, KIAA1671, HMGB1, MMP24, CRIP2, CTXN1, PRR5, JPH3, GTF3C2, SBK1, ZNF132, AFF3, ZNG1F, ZNF529, KCNJ14, RCOR3, POLR2M, DTX1, STAC2, HSF1, PRDM8, NRP2, FTSJ3, GPSM1, NAA25, ZNF484, RBFOX3, ZNHIT2, SESTD1, MAP2K2, RTN4R, HRH3, RASD2, CEP97, PARVA, ZFTA, TESK1, LZTS1, GAK, ULK1, LMNB2, NR2E1, AGAP3, MTF2, C11orf68, CSPG5, PCSK1N, ZBTB46, PLA2G4C, HCN2, CSNK1G2, DDX5, ELK1, CIC, SLC2A6, LRWD1, FOXK1, MYPOP, PDZD4, SYNPO, ISLR2, BORCS6, UBR2, MZT2A, FAM221A, SLC11A2, C12orf76, RPS21, TMEM121, ZNF439, ORAI2, SOHLH1, ZNF285, PDE4A, KIF5A, PDXK, RHOF, CTIF, IQSEC3, EPN1, WFS1, PGAP6, FOXK2, KCNC4, PLXNA1, BTBD6, ADGRA1, SSH1, NUDT3, SIRPA, SCAF1, KCNC1, AHR, GNB1L, PRRT3, KIFC2, ST3GAL2, PPP1R3C, TLE2, BAP1, SHROOM3, HNRNPR, ASB6, NR2F6, SBF1, ADAP1, TARDBP, DLGAP3, IRS1, CARMIL2, TAOK2, FBXL14, NCK2, CAPN10, BAD, EPHB1, ADISSP, EPN3, MAST4, DPM2, HNF1A, ZNF213, ALG6, RAI2, AJM1, PSD, CHST7, SHANK1, SPRY2, TRAF7, REX1BD, HHIPL1, KNDC1, ZNF511, PPP1R1A, FAM163B, TAF6, CCDC107, CACNA1H, KLHL29, UPF1, FBXW5, YIPF2, RARA, RHOBTB2, PRUNE2, MAP3K10, FRS3, BRSK2, NPAS1, GOLM1, TNK2, IGLON5, PTMS, RAI1, BRD3OS, RFLNB, SLCO5A1, RNF44, ZNF146, TCERG1L, SCRN3, PPP1R9B, POLR2L, MMP15, SH3RF3, CPLANE2, ZNF684, TFE3, DGKZ, ADGRL1, GPR137, SOBP, CYTH3, TNRC18, CNOT2, CARMIL1, IL1RAPL1, MAPK8IP3, ZNF777, FLYWCH2, ZNF254, TFR2, ZNF703, LHX2, MED23, LRP8, PUS7L, ZBTB4, FOSL2, CSDC2, RIF1, N4BP3, BCAM, FLYWCH1, CNIH2, THAP4, B4GALT2, SETX, SMIM45, PIP5K1C, MEGF8, FASN, NSMF, WDR11, FNDC10, TTLL12, ST3GAL1, ZNF571, BCL11A, ZNF598, MPRIP, SCRT2, SAAL1, REPIN1, FJX1, NF2, GPS1, MAP1S, ARC, RHBDD3, ZNF568, SPATA2, ZDHHC8, ETV5, RPS19BP1, PITPNM2, LSM10, PRDM11, NACC1, PTPRD, LRRC4B, H1-10, TLE1, GNA11, SEMA6B, DMXL1, SCRT1, COASY, NEUROD2, GPX1, TTYH3, PNMT, MBD3, TMEM160, GIT1, HS6ST1, FKRP, DENND4B, RERE, NELFB, LINGO1, ZNF746, BTBD2, ITSN1, LPIN2, RAB40C, PITPNM1, THSD1, ATP5F1D, ZNF507, YJU2, LCOR, TBC1D1, ADAMTS17, SKI, NT5DC1, MGLL, PCGF2, DGCR6L, MCRIP1, CCDC177, SRC, TIPE1, CDC34, CAMTA2, MAPK3, MCF2L2, ESCO2, CAMK2N2, SLC25A22, ABCA3, SPHK2, MMP17, TRIM2, AP2A2, HIPK4, LOC728743, ZNF219, FBXL16, TAFA5, SSBP4, ZNF771, KCNK12, PACS1, CCDC106, ZNF155, BBLN, CEND1, PTBP2, GRIN2D, CBX7, DISP2, SLC7A10, METTL18, TMEM132A, AGAP2, TTBK1, MRTFA, TRPC4AP, NOVA2, ZBED8, UQCC3, PPP6R1, KLHL26, PLEKHM2, ZMIZ2, FMNL1, CLUH, ZNF853, HSD11B1L, HUWE1, GLIS1, FMN2, KLHDC8B, ZNF787, RTN4RL1, HBS1L, LTV1, TIMM29, TMEM200C, CENPE, RPUSD1, UNKL, CHRNA4, PPP1R26, ZNF668, VPS28, GATAD2A, GPC1, GRIK5, PLEKHO1, TYW1, DLGAP4, HMGN2, SLC35E1, TRAPPC12, CD320, KCNJ12, ZNF253, YPEL3, SLC16A2, INKA2, ZNF358, FNIP1, PPP1R12B, SYT7, CCNH, SNPH, FAM53C, DYRK1B

Column: 13195_2019_558_MOESM1_ESM.xlsx-Tan-allLLIDs
Caption: co-expressed module eigengenes—ME—to three traits, sex, age, and APOE genotype (Additional file 6: Figure S**1**)  Additional file 1: Table S1. ME membership
Genes (114): AGFG2, PRSS35, LCN10, TEAD2, FZD9, AKR1C1, ISYNA1, S100A6, SLFN5, AK4, ZFAT, ZNF75A, RCC1, ZNF287, FBXO36, EZR, FBXO2, MRPS6, FRAT2, DPH6, ARHGAP9, CYSTM1, RRS1, VPS4B, EFHB, DGLUCY, RNF170, PLRG1, TNFAIP6, THOC6, OSGIN1, GRB10, LAMC1, ACAD9, CDC23, POP1, MRGPRF, C5orf34, SMTN, ANKRD9, SLC4A11, BCAS3, RASSF3, PMS2, ADAT2, APOL1, SOX5, NLRP14, OMG, STK40, CYB5D2, CASP7, HEXIM1, NHLRC3, MCCC2, JAG1, CMTM4, PDE4DIP, STX18, DNAJC19, PSMC1, ZCCHC9, CHPT1, ADTRP, GRAMD2A, ZNF772, HNRNPAB, GCHFR, DBI, IL15, SLC5A3, IKBIP, PACSIN2, OSGEP, PPOX, STARD10, S100A4, CBL, TFDP2, RNF24, SAMD4A, FAM43B, CTDSPL, TRAPPC6A, ICE1, SLC7A2, PPP4C, ZDHHC7, FAM43A, ETFBKMT, FZD8, FECH, ZMYM6, RBM45, PYCR1, DDI2, CYP4F11, FKTN, MARF1, TRMO, NADK, NSUN2, TBP, DCAF16, TRIM45, ERGIC1, TSPAN12, S1PR3, HSPB2, RND2, MSTO1, JDP2, WNT5A, AIG1
